Paper: PMC10167182
Gene lists read by software from the paper's tables and supplementary files (Rummagene). Names were converted to human gene symbols, whatever the organism studied; row order is not kept.

Column: 248_2022_2019_MOESM8_ESM.xlsx-Table_S5c-Table_S5c_Spring_dataset_Unweighted_UniFrac_matrix; 248_2022_2019_MOESM8_ESM.xlsx-Table_S5g-Table_S5g_Spring_Weighted_UniFrac_matrix
Caption: or from each of the subsets by season (spring, summer, and autumn datasets) (Table **S5a–i**)  Supplementary file8 (XLSX 63 KB)
Genes (11): ACKR2 ARHGEF15 C3 C6 DIO2 F2 F5 GPANK1 MAB21L3 RLN2 TWF1
